Paper: PMC10028207
Gene lists read by software from the paper's tables and supplementary files (Rummagene). Names were converted to human gene symbols, whatever the organism studied; row order is not kept.

Column: Table_2.xlsx-Supplementary_Table_1-Supplementary_Table_1_Summary_of_458_recognized_oxidative_stress_related_genes_and_200_inflammatory_response_related_genes
Caption: Click here for additional data file
Genes (626): ABCA1 ABCC2 ABCD1 ABI1 ABL1 ACOX2 ACVR1B ACVR2A ADA ADAM9 ADGRE1 ADIPOQ ADM ADNP2 ADORA2B ADPRS ADRM1 AGAP3 AHR AIF1 AIFM1 AIFM2 AKR1C3 AKT1 ALAD ALDH3B1 ALOX5 ALS2 ANGPTL7 ANKRD2 ANKZF1 ANXA1 APEX1 APLNR APOA4 APOD APOE APP APTX AQP1 AQP9 AREG ARG1 ARL6IP5 ARNT ATF4 ATG7 ATOX1 ATP13A2 ATP2A2 ATP2B1 ATP2C1 ATP7A ATRN AXL BAD BAG5 BAK1 BCL2 BDKRB1 BEST1 BMAL1 BMP7 BNIP3 BRF2 BST2 BTG2 BTK C19orf12 C3AR1 C5AR1 CA3 CALCRL CAMKK2 CAPN2 CASP3 CAT CBX8 CCL17 CCL19 CCL2 CCL20 CCL22 CCL24 CCL5 CCL7 CCNA2 CCR7 CCRL2 CCS CD14 CD36 CD38 CD40 CD48 CD55 CD69 CD70 CD82 CDK1 CDK2 CDKN1A CFLAR CHD6 CHRNA4 CHST2 CHUK CLEC5A CMKLR1 COA8 COL1A1 CPEB2 CRK CRYAB CRYGD CSF1 CSF3 CSF3R CST3 CTNNB1 CX3CL1 CXCL10 CXCL11 CXCL6 CXCL8 CXCL9 CXCR6 CYBA CYBB CYCS CYGB CYP1B1 CYP2E1 DAPK1 DCBLD2 DGKK DHCR24 DHFR DHRS2 DIABLO DNM2 DPEP1 DUOX1 DUOX2 DUSP1 EBI3 ECT2 EDN1 EEF2 EGFR EGLN1 EIF2AK2 EIF2S1 EMP3 ENDOG EPAS1 EPX ERCC1 ERCC2 ERCC3 ERCC6 ERCC6L2 ERCC8 EREG ERO1A ETFDH ETS1 ETV5 EZH2 F3 FABP1 FANCC FANCD2 FBLN5 FBXO7 FBXW7 FER FFAR2 FGF8 FKBP1B FOS FOSL1 FOXO1 FOXO3 FPR1 FUT8 FXN FYN FZD1 FZD5 G6PD GABBR1 GATA4 GCH1 GCLC GCLM GGT7 GJB2 GLRX2 GNA15 GNAI3 GP1BA GPC3 GPR132 GPR183 GPR37 GPR37L1 GPX1 GPX2 GPX3 GPX4 GPX5 GPX6 GPX7 GPX8 GSKIP GSR GSS GSTP1 GUCY1B1 HAO1 HAS2 HBA1 HBA2 HBB HBEGF HDAC2 HDAC6 HGF HIF1A HMOX1 HMOX2 HNRNPD HNRNPM HP HPN HRH1 HSF1 HSPA1A HSPA1B HSPB1 HSPD1 HTRA2 HYAL1 HYAL2 ICAM1 ICAM4 ICOSLG IDH1 IFITM1 IFNAR1 IFNGR2 IL10 IL10RA IL12B IL15 IL15RA IL18 IL18R1 IL18RAP IL1A IL1B IL1R1 IL2RB IL4R IL6 IL7R IMPACT INHBA INS IPCEF1 IRAK2 IRF1 IRF7 ITGA5 ITGB3 ITGB8 JAK2 JUN KCNA3 KCNA5 KCNC2 KCNJ2 KCNMB2 KDM6B KEAP1 KIF1B KLF2 KLF4 KLF6 KPNA4 KRT1 LAMP3 LANCL1 LCK LCN2 LCP2 LDHA LDLR LIAS LIF LONP1 LPAR1 LPO LRRK2 LTA LY6E LYN MACROH2A1 MAP1LC3A MAP3K5 MAPK1 MAPK13 MAPK3 MAPK7 MAPK8 MAPK9 MAPKAP1 MAPT MARCO MB MBL2 MCL1 MCTP1 MDM2 MEAK7 MEFV MELK MEP1A MET MGAT3 MGST1 MICB MMP14 MMP2 MMP3 MMP9 MPO MPV17 MSR1 MSRA MSRB2 MSRB3 MT-CO1 MT-ND1 MT-ND3 MT-ND5 MT-ND6 MT3 MTF1 MTR MXD1 MYB MYC MYEF2 NAMPT NAPRT NCF1 NCF2 NCF4 NCOA7 NDP NDUFA12 NDUFA6 NDUFB4 NDUFS2 NDUFS8 NEIL1 NET1 NFE2L1 NFE2L2 NFKB1 NFKBIA NLRP3 NME2 NME5 NME8 NMI NMUR1 NOD2 NOL3 NONO NOS3 NOX1 NOX4 NOX5 NPFFR2 NQO1 NR4A2 NR4A3 NUDT1 NUDT15 NUDT2 OGG1 OLR1 OPRK1 OSER1 OSM OSMR OXR1 OXSR1 P2RX4 P2RX7 P2RY2 P4HB PAGE4 PARK7 PARP1 PAWR PAX2 PCDH7 PCGF2 PCNA PDCD10 PDE4B PDE8A PDGFD PDGFRA PDGFRB PDK1 PDK2 PDLIM1 PDPN PENK PIK3R5 PINK1 PKD2 PLA2R1 PLAUR PLEKHA1 PLK3 PML PNKP PNPT1 PON2 PPARGC1A PPARGC1B PPIF PPP1R15B PPP2CB PPP5C PRDX1 PRDX2 PRDX3 PRDX4 PRDX5 PRDX6 PRKAA1 PRKAA2 PRKCD PRKD1 PRKN PRKRA PRNP PRODH PROK2 PRR5L PSAP PSEN1 PSIP1 PSMB5 PTAFR PTGER2 PTGER4 PTGIR PTGS1 PTGS2 PTK2B PTPRE PTPRK PTPRN PVR PXDN PXDNL PXN PYCR1 PYCR2 PYROXD1 RACK1 RAD52 RAF1 RASGRP1 RBM11 RBPMS RELA REST RGN RGS1 RGS14 RGS16 RHOB RHOG RIPK1 RIPK2 RIPK3 RNF112 RNF144B ROMO1 ROS1 RPS3 RRM2B RTP4 RWDD1 S100A7 SCARA3 SCARF1 SCGB1A1 SCN1B SDC1 SELE SELENOK SELENON SELENOP SELENOS SELL SEMA4D SERPINE1 SESN1 SESN2 SESN3 SETX SFPQ SGK2 SGMS2 SIGMAR1 SIN3A SIRPA SIRT1 SIRT2 SIRT3 SLAMF1 SLC11A2 SLC1A1 SLC1A2 SLC23A2 SLC25A24 SLC28A2 SLC31A1 SLC31A2 SLC4A4 SLC7A1 SLC7A11 SLC7A2 SLC8A1 SMPD3 SNCA SOD1 SOD2 SOD3 SP1 SPHK1 SRC SRI SRXN1 STAB1 STAR STAT1 STAT6 STAU1 STC2 STK24 STK25 STK26 STOX1 STX2 STX4 SUMO4 SZT2 TACR1 TACR3 TAPBP TAT TBC1D24 TIMP1 TLDC2 TLR1 TLR2 TLR3 TLR4 TLR6 TMEM161A TNF TNFAIP3 TNFAIP6 TNFRSF1B TNFRSF9 TNFSF10 TNFSF15 TNFSF9 TOR1A TP53 TP53INP1 TPBG TPM1 TPO TRA2B TRAF2 TRAP1 TREX1 TRPA1 TRPC6 TRPM2 TSC1 TXN TXN2 TXNIP TXNRD1 TXNRD2 UBE3A UBQLN1 UCN UCP1 UCP3 VIP VKORC1L1 VNN1 VRK2 WNT1 WNT16 WRN XPA XRCC1 ZC3H12A ZNF277 ZNF580 ZNF622
